Gene lists read by software from the paper's tables and supplementary files (Rummagene). Names were converted to human gene symbols, whatever the organism studied; row order is not kept.

Genes (7): DIO2, DIO3, F2, C3, F3, PLEKHM1, C2
Column: life-10-00186.nxml--Location
Caption: were measured using a plate reader (Biotek synergyH1 microplate reader) at OD260nm (Appendix A **Table A1**)  Genomic DNA concentration obtained after HT DNA extraction in 96-well plate. Here we show 48 DNA extracted samplesA2A3B2B3C2C3D2D3E2E3F2F3G2

Paper: PMC7554959
